Paper: PMC12240986 (part 1 of 4)
Source: Rummagene, which extracts columns of genes from supplementary tables. Genes are given as human symbols even where the study used another organism, and not in the table's order.

Column: Table1.xls-Table_S1-Table_S1_331_ribosome_biogenesis_genes
Genes (324): RPS5 C1D WDR43 MDN1 MTERF3 ERI1 UTP15 ESF1 RPL10L GTF3C3 WDR3 POLR1B DDX51 GNL3L NOP10 LAS1L UTP3 DCAF13 AATF RPL26 RPP30 GTF3C2 GTF3A CUL4A RPL7A RBFA RPS7 NOM1 RRP9 RPLP0 IMP4 USP36 SBDS HEATR3 ABT1 POP4 RPF2 SURF6 NOC2L RPS2 TRMT61B TSC1 RPL23A IMP3 RIOK1 ANG UTP25 SENP3 FRG1 TAF1B PES1 GTF2H5 EXOSC10 POLR1E POLR1G TRAF7 UTP6 BYSL EXOSC6 TEX10 RRP15 UTP20 TFB1M NOP56 LTO1 RPS15 METTL16 XPO1 RRP1 TSR1 ERI3 BRF1 DROSHA C1QBP RPS27 MRPL22 RPL24 MRPS11 PA2G4 TENT4B UTP11 RPUSD3 PPAN MALSU1 DDX3X RPS21 TRMT112 BRIX1 RRP36 PTEN RPL35A NOP9 RPUSD2 ZNF658 RRS1 DHX37 MTREX PRKDC NVL NPM3 DDX52 FBLL1 SLX9 RPS8 EXOSC3 SNU13 DIS3 SART1 ISG20L2 DHX29 RPS27L GTF3C1 SMARCB1 GAR1 BOP1 RCL1 KRR1 RPS10 RRP1B RIOK2 RSL24D1 ZNHIT6 LSM6 MARS1 RPF1 UTP4 MRM3 EFL1 RPUSD4 MRPS7 MRM1 NMD3 MAK16 ZNHIT3 GLUL EXOSC4 RAN FDXACB1 RPL7L1 MRPL10 PAK1IP1 IPPK DDX11 METTL15 EMG1 NAF1 KRI1 RNASEL HELB NSA2 MRPL1 MRPL20 TBL3 ZNF622 NPM1 HEATR1 RPP25 LYAR RRP8 NOL6 EXOSC2 RPP40 RPL11 EXOSC1 PWP1 RPS16 SUV39H1 RIOX2 METTL17 ERAL1 SAMTOR EIF6 DDX17 EIF2A NOP14 EXOSC5 NIP7 NOP2 POP7 METTL5 PIH1D2 FBL PIH1D1 RPL10 REXO4 DDX10 NUP88 DDX31 FTSJ3 DDX21 MTOR RPL27 MPHOSPH10 BMS1 PWP2 SIRT7 RSL1D1 ISG20 ERI2 RPS19 DDX47 MACROH2A1 EIF4A3 SPIN1 NHP2 SDAD1 RPL3L DDX56 RPS24 NIFK DDX54 RPL35 UTP14C NOP16 MRTO4 WDR12 RPL10A DDX27 NOLC1 RPS9 RPL38 NGDN BUD23 XRN2 RPL6 DDX28 UTP14A RPP38 PDCD11 URB1 RIOK3 RBIS EXOSC7 WBP11 VCX LTV1 NSUN5 GTF3C4 TSR3 WDR74 RPL26L1 TP53 NOC4L WDR75 ABCE1 NOL11 NSUN3 MACROH2A2 NOL8 RPS25 WDR55 CHD7 RRP12 METTL25B RRP7A UTP18 YBEY GNL2 SRFBP1 MTERF4 NOL10 DKC1 EBNA1BP2 NOP53 PIN4 RPL3 SMARCA4 GTF3C6 WDR36 URB2 NLE1 DIMT1 THUMPD1 WDR46 NOL9 GTPBP4 GTPBP10 DDX49 NOP58 MPHOSPH6 EXOSC9 NUCLEOLIN RPL5 RPS6 NOB1 TSR2 GTF3C5 FCF1 FASTKD2 ERCC2 RPS28 MRPL36 HELQ RPL7 SHQ1 XRCC5 RPS17 MYBBP1A ZCCHC4 EXOSC8 POP5 TFB2M LSG1 MPV17L2 WDR18 DHX30 PELP1 MRM2 GEMIN4 RPL14 TCOF1 RPUSD1 MTG2 NAT10 DDX18 MRPS2 RPSA NSUN4 RPS14 CAVIN1 KAT2B UTP23 CUL4B NUDT16

Column: Table1.xls-Table_S2-Unnamed_1
Genes (163): ADSS2 TLL1 DPH1 IGF1 B3GNT4 PRKAR2B GLUD2 PIK3C2A MLXIPL PAX6 MPI AKR1B1 UBA6 MBOAT2 DNM2 PCCB LAS1L ALAS1 GSTZ1 ALOX12 DPM1 COX10 PTGS2 COASY ADGRF5 ACACB CYP2F1 HAS3 RETSAT TSPOAP1 MAOB GYG2 A4GALT POLR2G ST6GALNAC4 PDK4 XDH ALDH1A3 NDUFAF7 HSD17B2 ST3GAL1 TBXAS1 CD44 CYP26B1 DHDDS PGM3 PI4K2B CPB2 ARSD PHGDH UGT1A10 NT5C2 ALDH18A1 TPH1 ALDH3B1 MTMR7 ACP4 ACSM3 IL4I1 PON1 PLCB2 GDE1 GFUS CYP46A1 CA5A SLC25A13 GALK1 CPT1A SULT1E1 DSE PLD1 LHB ATP6V1G1 NDUFAB1 PRKACA BCAT1 PRSS3 PIGQ AGPS AASS ITPKC PGK1 GCLC IDS ENPP2 POMC RPE SLC7A5 SLC2A3 MTHFD2 ACAT1 CHDH MRI1 ITPK1 CSF2RB NFYA COQ9 AACS SLC6A7 ST3GAL6 GAL3ST1 UPP2 ACO1 ENPP3 SRM HADHA ALAS2 NMNAT1 GCK AMD1 OSBPL7 PNPLA4 RPE65 HSCB CROT ACSS2 SLC52A3 CYP2E1 GGT7 ATXN3 ELOVL5 HS3ST3A1 AK2 DGAT2 NR1H4 SLC44A1 PMM1 TRMT5 CYP1B1 HAL MCCC1 DCN HSP90AA1 PHKA2 CHST2 CYP51A1 PITPNM2 PIGP CD38 IYD AGK HS3ST5 ACAA1 METTL6 SCP2 CS SLC19A2 PSMB1 CNDP1 ALDOB EPHX2 AHCY ACOT4 AGPAT4 DERA CUBN PEMT NUP160 ALOX5 HS3ST1 JMJD7-PLA2G4B CHKB NDUFS3

Column: Table1.xls-Table_S2-Unnamed_2
Genes (191): AZIN2 DPEP1 COX15 FAH GALE PTGS2 HEXB NCOA1 LMCD1 GALK1 ALAS2 PDHB ALDH1B1 ABCD3 PLA2G6 ACADS CYP2D6 MSMO1 CHAT AANAT B4GALT7 IDH3G SLC44A1 AACS PIGW ACP5 AMDHD1 PLA2G10 PSMC4 CPT1C GCLC CTSA UQCR10 NADK PIK3C2A SRD5A3 CYP2J2 AHCY ENPP3 ARSD NUDT1 GSTO2 MAOB ST6GALNAC2 SRM GGT1 UGT1A8 PRKAG2 NDUFAB1 SLC5A5 GGCT SPHK2 HSD17B14 COQ9 RDH11 MDH1 CYP2E1 GPC1 NR1H4 KHK PI4K2B ALOX5 MCCC1 GCK TYMP CMA1 MAOA CUBN IMPDH1 DLD CSAD ELOVL1 PCK2 POMC EXT2 VNN1 ACSM3 COL9A2 HSD11B1 VCAN ABHD5 SLC25A19 DECR1 GDE1 ALDOB AADAT INPP4A PLA2G15 STARD3NL PLCB1 ACHE PIGV RBM5 PMM2 PAFAH1B1 QDPR PCCB OAT DPH5 ABCC1 ALOX15 BCKDHB PCK1 SERINC1 ST3GAL4 MTAP PPOX NUDT10 FAR2 PANK3 PAPSS1 ST6GALNAC3 TPR SLC46A1 UBE2D1 POLR2G ST3GAL1 IDS SLC25A13 ACACB ABCB11 CYP2C9 ACADL UPP2 CEMIP COX10 ST3GAL6 GMDS MTMR2 TECR PDK2 B3GALT6 ACAA2 SLC27A5 GYS1 CREBBP ISCA1 HSP90AA1 MCEE GNPNAT1 ACOX3 B3GALT5 MECR OSBPL5 HSD17B10 UQCRB CAD ALDOA ACADVL GFPT2 ITPK1 PRKACA HPSE PITPNM3 SFTPA1 ACOT8 GYG2 ALDH3B1 COQ5 ABCB1 CYP51A1 CYP26B1 RPIA CKM PGM1 PTGR1 PGS1 PRPS2 ABCC8 ISL1 CHPF2 GNB3 PPP2CB NT5C2 SGPP2 ACADM GPAM CA5B LPIN2 B4GAT1 ACAA1 CYP3A5 TYW3 CTH SREBF1 PNPLA6 MTR DCN GLYCTK ASNS B3GNT2

Column: Table1.xls-Table_S2-Unnamed_3
Genes (209): SARDH PHKA1 CPT1A ABCB4 IDO2 ACSS3 PGM2L1 GLYCTK ST3GAL6 DNPH1 PRSS3 CHPF UGT1A7 AKR1C4 GLUD2 ALOX5 PCCB AGK MTMR7 CYP46A1 GNMT INPP1 SLC52A1 RETN NAALAD2 TKFC MTHFD2 ELOVL1 DHRS9 INPP4A DLD CDS2 ALAS1 GLA IL4I1 NDUFS2 COL23A1 ACADM IDI1 FECH PLA2G2E ACAT1 ST6GALNAC6 SLC6A12 CYP2C8 SLC27A5 ST6GAL1 SFTPD HADHA TPO PIGB PON3 FMO3 DGAT2 PGK2 HAS1 ABCD4 GUK1 SPCS1 GSTP1 COQ5 SLC22A2 CUBN ADIPOR2 POLR2H PLCB4 DHRS7B ALDH3B2 IPPK SLC23A2 NDST1 HPSE2 ADCY2 GPX4 DHODH GDPD3 PMM1 NUS1 B4GALT1 LHPP UPB1 UBE2T DCN ME3 MLX TYW5 SDHA HEXB PIK3C3 VNN2 HDC AKR1B1 ABAT ISCU ACADS FUOM CA6 PIGM HSD3B7 PON1 DPEP1 DDC PGLS HSD17B1 EXT1 BUD23 CYP2J2 IDS GLB1 UQCRC1 MAOA CRYM UGT1A10 NDUFA5 TXN2 GYS1 DPH2 PGM1 SLC19A3 HYAL2 EPHX2 GYS2 ADI1 PLPP3 MCCC2 GPD1 IGF1 CAV1 CRHR2 XYLT2 TYMP PSMB1 KHK RENBP NUP160 SBF1 CHKA SRD5A3 SI CYP1B1 GFPT2 PLPP1 HGD ENPP1 CRAT PLD1 CSNK2A2 PSMA4 ENO1 PRKACB GCLM ST3GAL1 PTGS2 ALOX12 ACADVL MOGAT3 CTSA HPD VCAN B3GNT2 CYP17A1 PPP2R1A ECHS1 AGXT2 SLC25A16 ADA2 GMPPA ENTPD2 SLC27A2 ABCD1 CREBBP PTGS1 MTHFD1 PYCR3 BAAT SULT1A4 PIK3C2A NDC1 LTA4H CDIPT AOC1 MMUT UGT2B28 PRKACA ENPP3 LIPG AGPAT4 ALDH1B1 ALDH3A2 PGM3 ACADL COQ6 RPE GALC RDH11 ACSL4 UPF1 GGT5 INPP5A OXCT1 KYNU ASRGL1 DSE SERINC3 CYP26B1 MPC1 CTSG PGM2 ST3GAL3

Column: Table1.xls-Table_S2-Unnamed_4
Genes (218): ALDH1A1 GCDH PIK3C3 PNPLA6 SULT1A3 GALK1 AMY2B RFK PLA2G10 PIGN CACNA2D2 ENPP1 HNMT AGXT2 CYP1A1 CSPG5 PON2 FECH AASS SPCS2 CS ACSS3 MIOX PIK3C2A TPI1 PITPNM1 MLYCD DGKZ POLR2J GLS2 ABCC2 NDST3 PFKFB1 HPD GGT5 DGAT2 PPIP5K2 B4GALT1 CYP4A11 IMPDH1 COQ3 ST6GALNAC1 ACOX3 GYS1 HMBS ELOVL5 ACP6 OGN TPH2 BCHE PGM2 TSPO GCK ALOX5AP PPARD CHST1 EPM2A WASL GNPAT NT5C2 GCG HSD3B7 CYP2E1 MTRR PSME4 MTMR2 HAGH VAC14 ACADS MTHFD1L GPX2 GYS2 GSTT2 HMGCL DBH HLCS ECHS1 XYLT2 AHCY FOLH1 CSF2RB TPR CROT OSBPL3 MGLL PIGH PGK1 PCBD1 PANK2 SLC34A2 CYP11B1 NT5C1A GRHPR B4GALNT1 ST3GAL6 UGT1A7 FUT5 SDHA LPIN3 HAO1 DPH6 GPAM THSD7A DCN RAB27A CPS1 SACM1L SPR RETSAT GLS PYGM ELOVL3 PANK3 AOX1 UBE2A MED24 GPC4 MTR UAP1 PLD3 PAICS COL11A1 GLB1 DDHD2 STARD7 ALOX15 PSAT1 TSPOAP1 ENPP3 ALG1 DMGDH GAMT MAOB GALE ST3GAL4 UGT1A6 PIK3CB MAPDA CA12 ACOT8 TPK1 GGT1 TBXAS1 EPHX1 GZMH AKR1D1 HADH ABCG2 PDZD11 UPB1 FDX1 NCOA1 ALDH1B1 CYP19A1 GNB1 PGLS ALDH9A1 GALC KMO FDFT1 LPCAT1 NMRK2 SCLY GPD1L ACADL XYLT1 CYP24A1 POLR2E HSD17B3 FCSK GMPPB CYP3A4 CYP26B1 HGD ACLY TSHB CYB5R3 ARSF HADHA PLCH1 ALAS2 FUT9 NDUFAB1 HEXB SLC25A1 ABCC5 SLC2A3 ALDH3A2 FBP2 HACD3 NDUFS1 IP6K2 IDS HMMR SORD COXFA4 CYP2C9 CYP26A1 PPP2R5D PGD PFKP PTGDS HSD17B2 DOLPP1 UST IPMK ME2 LCMT2 B4GALT7 HADHB PNPLA7 PRKACA MMAA ADSS2 SEPHS1 ACADM MCCC1 MBTPS2

Column: Table1.xls-Table_S2-Unnamed_5
Genes (222): GGT1 KYAT1 CS MAOA CHPF2 SCP2 ELOVL5 UGT1A8 PRKACG AGXT2 NAGLU ELOVL6 POLR2F STARD3 NT5C1A ALOX15B ABCD1 UGT2B28 HAS2 SDC1 PKM PRKAB2 HSD3B7 DGKE GDA DNMT1 ACER3 SLC9A1 GSTO2 OGN MLXIPL PRPS2 NDC1 ST3GAL4 CYP2J2 ACOT7 MPI MGLL PLCD4 PYGL HPGD PDHA1 UQCRC1 FFAR1 ETHE1 GCFC2 CTSA GALT CHST3 GSTP1 THTPA BCKDHB TYW2 ACSM6 PPARGC1A IDO1 PLA2G2A UPB1 POLR2E CSPG5 QDPR ARG1 PIGL ACSM3 GBE1 GYPB PI4KA COL17A1 PLA2G3 PSPH PRPS1 GAD1 COQ6 IP6K3 SPCS2 ITPKC GNAS AWAT2 AOC2 ALDH1L2 FADS2 OGDH ME1 ST6GALNAC2 HAGH UBE2K ABCC1 HMGCS2 XYLT2 GLYCTK HSD17B11 PDZD11 PGM1 GPC1 ABCA3 FIG4 DCN PKLR SLC6A8 ACHE CARNMT1 PFKM ABCB11 CDS1 ARSF CGA GLB1 GOT2 PARP4 CTSH FLAD1 GALE NFYC CYP2C9 GUSB FMO3 MTMR2 PCCA PLCD1 MCCC2 PIGS LIPE GCLM PPCS DLD GSTT1 PCK1 EHHADH HADHB FECH NR1H4 B4GALT1 SPR VAC14 B3GNT5 PLEKHA5 MUC5B PPP2CA ALOX5AP HNMT HSD17B14 LPGAT1 SGMS2 SCD TECR ALDH1B1 PTPMT1 TAT UGT1A6 NDUFB4 PAPSS2 HADH SPCS1 ASPA SLC25A37 PTGIS SQLE EPM2A DDHD1 CEPT1 RFK HSD17B4 ST3GAL2 PCK2 ADH1A CTPS2 MMACHC ACOT8 CYP1A2 CYP3A5 SLC2A1 SLC2A3 ST3GAL6 RPS20 MTMR9 MOGAT1 GLS2 TKFC EXOC5 ABCD4 NAGK OSBPL7 CYP3A4 DPH7 ALDH8A1 HMGCL ALDH2 ACADSB PSMC5 CRAT PDHB CTSZ BHMT CPOX PPAT PFKP LRP2 PTGES3 BTD LHPP MECR CA7 PDSS1 XYLT1 B4GALT7 PTGS2 GGCT ASMT FUT6 PI4K2B TPH1 CYP2C8 BST1 ALOXE3 SERPINA6 PLA2G10 ALDH3A2 GDPD1 SLC35C1 MVD CHSY3 OSBPL5

Column: Table1.xls-Table_S2-Unnamed_6
Genes (212): IYD CYP27A1 TECR B3GNT7 PRKAR1A ST6GALNAC5 NT5C3A UGT2B28 MAN2B2 RDH8 NNT GGT1 GSTT2 DUOX1 PFKFB4 HPD SCP2 GAD1 ACOT8 AGPAT4 SLC25A12 PMM2 LYPLA1 LTC4S CYP2U1 XYLT2 GUK1 THRSP SPTLC1 GPX1 ALOX5 DHDDS CHST11 AKR1D1 PCK1 PTGR1 TYW1 PGM2 ABAT GDPD5 PIGF ENPP6 ST6GALNAC6 HYAL3 CHPF ERO1A ATIC CYP2C8 RRM2B ST3GAL3 METTL6 GCG CPB2 PIGZ HMGCLL1 PPA2 VCAN ARG2 DPH3 ALDH7A1 CPOX PTGIS PLA2G4A SPHK2 KYAT3 SLC25A17 FPGT CTSA PLD2 LIPE IDI1 UMPS PGK1 GBE1 TYR NCAN PPP2R1B SPCS3 ALAS1 GSTO1 ISYNA1 DGKD UROC1 GPD2 MTMR1 NT5C STARD3NL ALAD GBA2 APOB OCRL CKMT2 CD44 NUP133 ACADM POMT2 HSD17B4 DLD GLS2 PFKP PTGS1 PPP1R3C PAH PDK3 VAC14 TSPO ACADL GMPS P4HA2 BAAT MCAT SFTPC ACOX1 LPIN3 DOLK ALDH1A1 GBGT1 POLR2I CBLIF SMOX ALOX12B HADH FH CREBBP SC5D GNA15 SLC44A1 PLCB3 GPAM CTSD QPRT ST6GAL1 PDHA1 GSTZ1 MTHFD2 TBXAS1 SDS FADS1 SRD5A1 B4GALT2 HAS3 PIKFYVE ELAC2 ACOT2 SDHA SLC25A28 GPX4 PDSS2 FAR1 ST6GALNAC1 HAO1 AADAT ZDHHC2 LPIN1 GLUD2 SERINC5 OSBPL6 INPP4A ACP3 FMO3 GBA1 SOD2 GPC4 RPIA SLC25A16 MTRR MAT1A MAOA PPIP5K1 ABCG2 FUT9 RDH10 MTMR9 ACSBG1 CTH MIOX AKR1B10 HSD11B2 SLC52A2 ST3GAL4 AKR1B15 GSS SLC5A6 UGT1A7 PYGL SAMHD1 GPC1 PPCDC SEPHS2 GCH1 GFPT2 FDX1 PYGB MTHFS HS3ST2 GMDS FBP2 PDHX PNPLA5 HMGCS2 POLR2F CYP1A1 GYS2 CDC34 ME1 ECI1 FASN CHKB FFAR1 AANAT PC NDUFA9

Column: Table1.xls-Table_S2-Unnamed_7
Genes (206): UGT1A5 BCAN DAO ACO2 AMDHD2 ACAT2 SLC27A5 ALDOB HEXB GSTT1 GPX2 AWAT1 B4GALT7 ST3GAL1 UROD ST3GAL2 NANS ENTPD2 LTA4H CYP2C19 PRKACA PKM YOD1 MCCC2 B4GALT2 GLUD1 GOT2 CYP3A4 MGST1 COASY MDH2 DPEP1 INPP4B LPCAT4 OCRL ALAD SREBF1 GNB3 PANK1 LHB GPC1 ACOXL CYP2C18 PHKB AKT1 TRDMT1 AOX1 IDH3G PLIN3 NDUFB2 ABCD2 GGT1 B3GALT2 UXS1 NR1H3 SLC6A11 ADSS2 B4GALT6 FDXR PFKFB4 COQ3 BDH1 PLA2G4A PIK3CB SDC4 PFKM IDS UBE2W PYGB UPP2 SPHK2 ST6GALNAC4 PDPR SLC33A1 PIGC B4GALT1 CHST14 COQ7 SLC6A7 ARSA ACADS ELOVL4 GLUL CTSA TSPOAP1 NCAN TDO2 COL5A3 GSTO2 SFTPB RRM2B DUOX2 FTCD ENPP1 BCKDK FPGS ERO1B FLAD1 ST6GALNAC2 PLCB4 PANK2 CERS4 ENPP6 GPI ALDH2 PSME1 PGM2 HMGCLL1 NUDT4 NCOA2 CYP17A1 SLC22A3 EPM2A PLCG1 SRD5A3 NR3C1 NAMPT GNS PNPLA5 PCCA LALBA MBOAT2 CBS PLD4 PLA2G3 MTR SLC27A2 POLR2J GART SPCS2 BLVRB ASRGL1 ACOX1 PLA2G5 CYP1A2 ATP5MF SFTPA1 DHRS3 NDUFS4 GNG13 ITPA CYP11A1 CHAT ELOVL3 DLST ACSL1 PFKFB2 GPX1 CYB5A MDH1 PAICS SCP2 SYNJ2 PDHA1 GAD2 MMAB SLC25A1 PDHA2 PPP1R3C ACOT8 G6PD LPIN1 CEMIP CA2 PTGR2 HGD ALDH3A1 SULT1A1 PNPLA6 GOT1 MTMR4 AOC2 HLCS AGPAT1 DGKH CHAC1 EEF2 DDC GGT5 CYP11B2 NUDT1 GATA4 FUT7 ALDH1A2 MBTPS2 RHD B3GAT1 DPM2 G6PC1 CSNK2A1 ACE2 SELENOI MMACHC ST6GALNAC1 MVK SRR ITPK1 ACSL4 CPT2 TSR3 METTL2B NT5C PFKFB1 DECR1 APOA4 GLYCTK

Column: Table1.xls-Table_S2-Unnamed_8
Genes (200): SFTPA2 SPCS3 NNMT NCOA1 PMM1 GGT6 CPS1 MUC4 CBLIF VEGFA AGXT2 XYLT2 ABCD1 TKT CYP1A2 PFKM ENO1 GAPDHS COQ2 HSD17B12 AOC2 CYP2C18 DIO3 PON1 APOC3 LTC4S AKR1C3 MIOX AKR1C2 ELOVL2 NDUFS7 DNAJC24 PLA2G4E MED17 CYP21A2 PFKL MOGAT2 HS3ST3B1 PSMC4 SMS GSTP1 DLD AGT HSD17B4 HEMK1 XDH PHKG2 SERINC2 ACAT1 RPS27A GYPA BDH1 SPTLC2 CD38 HPRT1 ETNK1 TSHB ALDH3A2 FIG4 NEU2 GLS BDH2 CERK ELOVL3 ALDH2 ACOT4 NT5E PLPP1 PLD6 GSS B4GALT6 NDUFS1 GGT1 ACHE WARS1 CKB MMACHC PTGES2 UGDH PLA2G12B DNPH1 NR1H4 PIGQ GSTZ1 PGM2 ECHS1 ACSBG1 ADSL TPTE2 B3GAT1 ALOX5AP GPC1 FUT2 GOT1 ST3GAL5 CHSY1 ACACB ALDH1L1 SLC23A1 PSMB1 PLEKHA5 TBXAS1 B4GALT4 GMPS POLE3 CYP3A4 TTF1 PLCB4 ST6GAL1 LPIN2 OCRL DPM2 TYR PEX1 PANK4 CHPF2 GNB5 NOSIP CYP4F2 BCAT2 PPAT ITPKA MBOAT7 HAS1 METTL6 PHKB HYAL4 CRYL1 CYP39A1 GNPAT COL4A4 NDUFB7 GGT7 CAV1 MTMR2 MBOAT1 STAR SULT2B1 MAPDA CSNK2A2 IP6K1 PPOX PCBD1 HMGCS1 GATM NUP133 FXN G6PC3 B4GALNT2 GFPT1 CARNS1 PRKAA2 HSD17B1 ALDH7A1 PDK3 MDH1 ST6GALNAC2 PTGS2 ACAD10 UGT1A6 INPP4B SEC11A B4GALT3 MMUT PYCR2 FUT6 ALDH1B1 UBE2R2 CHST14 PRKAR2A CYP2C19 OGN PPCS GCHFR SLCO1A2 PI4K2B NMRK1 BTD UGT1A5 NDST1 POMC ACMSD IDH3B ST8SIA5 ACOX2 GOT2 DNMT3A AKR1D1 HMOX1 MTHFD2 DCN PSMD5 ACADM NT5C2 PPP2R1B BUD23 RDH5 ACACA FMO1 ARSB

Column: Table1.xls-Table_S2-Unnamed_9
Genes (181): SUOX KYAT1 PIGM ACSL3 EXOC1 DSEL PDHA2 CPOX AMDHD2 CYP8B1 SLC16A8 ALDH1B1 MIX23 MGLL ADORA2A MIOX CNDP2 DIO2 PIKFYVE BDH2 FUT5 ADH1B GBA2 AKR1C2 CHDH CYP2C18 SLC22A1 PLIN3 GATM NANS TYMS MOCOS COL19A1 NDUFAF5 MTHFD2L PLPP3 ABCC1 ST6GAL1 UBC PLA2G2D GLUD1 AMACR DPEP3 ALAD ST3GAL2 MTMR7 PSMD8 MLYCD ETNK2 TPI1 MXI1 AHCY ENO3 FDXR IMPA1 CAD ENPP2 PRKACA UBE2S COASY RDH16 JMJD7-PLA2G4B FADS1 PFKL PIGH CYP7A1 SERINC4 PCYT1B DPYS GPR119 PTGES MTMR6 TALDO1 VAPA CROT FIG4 CSPG5 ST3GAL4 ENPEP ARF3 CBLIF VCAN ACAT2 PMM2 PLCB2 DLST AGXT2 RPS27A HAL PC THRAP3 NR1H4 NUDT15 HSD3B7 CDO1 NUP37 GK ALOX15 ACAA1 ATIC DERA NCOA1 MID1IP1 HSD17B8 GPD2 UGDH OGDH GADL1 TCN1 BCAN MT-CYB IMPDH2 ALDH3A1 MGAM CHSY1 CDA DDAH1 B4GALT4 MMAA GLCE NUDT11 PLA2G4B POLR2I MTMR1 SDHA FDFT1 IDO1 NT5M MTMR3 PRKACB ECI2 GPC4 CYP4A11 LDHC FADS2 RBP2 PGM2 HIBADH PGD INPP4A CGA GNB4 PHYKPL FMOD FUT3 RPS20 PTGIS ACOT13 SLC35D2 STS DNMT3B HMGCR CYP24A1 CHAT NDUFA2 MTMR9 IDH1 FUT1 SELENBP1 HSD3B1 GGT6 HADHB CA3 HYAL1 CSF2RA GYS1 DGAT1 ISCA2 GSTT2 POMC GRP MTRR SDS HDAC1 HAAO ST3GAL1 ASL GPX1 KLF4 AGL BST1

Column: Table1.xls-Table_S2-Unnamed_10
Genes (182): IMPA2 FOXO3 RBP1 HADH GYS1 ATP6V0A1 GYG1 BLVRB ACACB CAV1 GCG ASPG FADS2 SDC1 GSTZ1 ABCB4 PON3 AMN PNPLA8 ADO ELOVL1 MGAM FMOD LDHC NT5C1A ME2 ST3GAL1 CMAS ALOX12B UBC HSD17B4 PIPOX CYP7B1 HAGH UGDH PFAS ISYNA1 PIK3CB GPAT2 HIBCH GPAM PIK3C3 GLRX5 LIAS MTM1 MUC15 MED29 FA2H PIGF LCMT2 CAT NUDT12 PMM1 GLA PLA2G2F TKT MCEE PCCB SLC3A2 DHCR24 RDH11 BLVRA RBKS CHAC2 UGT2A1 ACSS1 ACOT6 SMARCD3 OXCT2 ETNPPL CYP8B1 HSD11B1 FADS1 RIMKLB XYLT1 STARD4 SEC11A SLC25A32 PFKFB1 CSPG4 FUT4 PRKG2 CHPT1 ST3GAL3 ACSBG2 B4GALT2 ACAT1 GIP AK6 HS6ST1 CYP46A1 COMT GSTO1 CHST11 CYGB CHKA ACOT8 PLA2G4E SLC25A20 CMA1 DHRS4 TPI1 MMAB CYP27B1 ETFB ALDH6A1 DIO1 HNMT LPCAT1 DGAT2 SLC25A11 ELOVL4 ACAT2 INPP5A GBE1 PGP PLCE1 PIK3C2G CHST12 CPT2 CYP4B1 DUOX1 CD44 MTMR6 PRXL2B CYP2D6 HYAL2 POLR2J USP5 PLOD1 HSD3B7 UTP18 GART PSMC6 NEU1 GOT2 AOC3 GSTT1 GNPDA2 GCLM PIKFYVE ABCC5 GYS2 ALAS2 UPP1 PAH PKM ADH1A NNT ADH1C CKMT1A BMX HS3ST3B1 GLS NUS1 HMOX2 ALG9 FABP3 DPEP1 B3GALT1 NDUFS8 SLC5A6 PIGO ENO1 HEXB CA4 NUDT3 XDH ALDH3A2 BPNT1 CPS1 NADSYN1 HSD3B2 SLC34A1 GUSB PCCA SLC46A1 REN TXNRD1 PHYH PLD1 GCKR

Column: Table1.xls-Table_S2-Unnamed_11
Genes (175): FUT3 ADCY2 IL4I1 GYS2 STARD7 AGMO AOC3 HS2ST1 PSMA3 PTGS2 PTBP1 ADH4 CYP4A11 INPP1 ADSS1 CYP8B1 SDHB ALG6 UPB1 SEC11C DPYD PHPT1 PHYH PIGG KYAT1 ATP6V1G2 ACADL ACBD5 SARS1 ME1 AKR1C3 GGT6 ACSL1 TALDO1 NAPSA PHKG1 GNPNAT1 PLA2G12A ASPNAT NDUFC1 PLA2G7 DECR2 GUSB LCT NAGLU ACER2 OSBP MUC17 GPR119 POLE3 PAPSS1 PON2 MTMR8 SEH1L RXRA FLVCR1 AKT1 GYPE OMD DDC NUDT12 OXCT1 ST8SIA1 CAT AKR1C1 PGM2L1 ACOX3 ACSL4 HSD17B3 PDHX GDA CYP4F2 LYRM4 PPCDC ABAT FADS2 ECHS1 POMC LYVE1 PRKACB AOPEP ACSM6 CYP27A1 GMPS PLEKHA5 ELOVL3 MSMO1 RDH13 MPST NAGA HEXB GPC1 PRKACG MMUT GYG1 BGN MTHFD1L FOLR2 CYP24A1 UCHL3 UGT2A1 STARD6 FMOD PRKD2 GNE SRD5A2 PIK3R4 B3GAT1 NUP37 P4HA2 CHST7 PTGIS NUDT5 CBR1 ALDH2 ALDOC CHST13 SDC1 PTDSS1 ACADVL CD320 IMPDH1 SMPD3 GLS2 PLCZ1 ACACA COL16A1 NCOA1 ADCY7 ACAT2 NME6 TPH2 ADH1B HADHA INPP5B ASL GNMT AGPS PI4KB CKMT1B SLC10A1 CTSG SLC25A21 B4GALT7 MTMR12 ACER3 HK2 CHPF2 BLVRA PIGX CHPT1 PAH SRD5A3 L2HGDH FBP1 B4GALT4 GDE1 GMDS MINPP1 NOSTRIN SYNJ2 SPAM1 UGT2B28 EPM2A PHOSPHO1 GSTA5 ALOX15 ACACB JMJD7-PLA2G4B GLCE FUT9 ST3GAL3 GK2 MOGAT3 TAT

Column: Table1.xls-Table_S2-Unnamed_12
Genes (166): HADH NUP160 OSBP EHHADH INPP4A DLST MTMR2 GLA NOS3 GLUL APOA1 SMS ARF1 FMO4 PIGA DHRS3 SCP2 PECR ALG1 IMPDH2 ST8SIA5 SYNJ1 PDPR PCYT2 DECR1 FDX2 GSTZ1 ADAMTS2 SHPK ACHE INPP4B GNB1 ADH5 SCD FABP2 BCHE HGSNAT LDHA RIMKLA PIGZ TST GMPR2 ACOT8 PFKFB3 DSE HK1 ST8SIA1 GNG13 UXS1 CYP4A22 IL4I1 MTHFD1 GYPC ACY3 GHRL SHMT1 NUP50 GZMH NT5C1B SFTPD BAAT HPGDS BLVRB OPLAH PLA2G5 ST3GAL6 MTMR1 AASDHPPT HYKK ADSS2 LMBRD1 PPP1R3C GLB1 CHST3 NMRK2 GOT2 ALDH9A1 ADH1B GBE1 ATP6V0B UBB CSGALNACT1 SLC35D2 NPY HSD17B7 PCSK1 ACOX3 ACSL3 OSBPL7 SPTLC1 OTC ITPKB CYP2C18 HADHA HSD17B3 PTGR1 ALDH3A2 NDST4 MGST2 POFUT3 MOCOS SLCO1B3 FUT2 RXRA CYP3A43 SLC19A1 PSMC1 SLC27A5 DUOX2 SLC27A3 NFS1 MMAA MUC3A POLR1D ADPRM CHST4 NT5M SLC35D1 ALB PGM2L1 ACAT2 CPB1 HK2 UGT1A9 SLC36A4 TCF7L2 NT5E GAPDH GK2 ACOX1 NFYC GOT1 UBE2B ACAT1 ASAH1 NDUFS8 LDHB BUD23 HS6ST2 NNT OMD SLC22A5 PAPSS2 ALDH6A1 PGM2 SULT1A2 AKR1C3 NANS DGAT2 B3GAT1 ST8SIA4 PI4K2A GPD2 NT5C3A PSMC4 STAB2 UGCG GCKR PDSS1 IVD CHST15 TKTL2 ADSL MTMR9 PLA2G6 MECR

Column: Table1.xls-Table_S2-Unnamed_13
Genes (165): PANK1 CYP2C18 PTGES2 PECR GALNS CKB GPAA1 ACADM ATP5PO ARSB HSD17B12 PGD ACSS1 SLC27A2 ABCC3 SEH1L HSPG2 CTSZ EPB42 CPT1B B3GALT4 RAPGEF3 GK ALDH2 PLCH1 ECH1 IL4I1 UGP2 TRMT11 HYAL2 PDHA1 PLA2G2E FCSK ACP1 LAP3 PRDX6 ZDHHC21 ADH1C PPARD LBR GAA SLC44A2 IDI1 CYP7B1 VCAN AKR1C4 DLD SCD5 AFMID DCXR B4GALT7 GLUD2 CERT1 NEU2 PISD TPI1 CDX2 CYP27A1 PMM1 SBF1 PGM2 PLA2G2C SEC23A ACADVL MMADHC UROS MTMR1 B3GAT3 SLC46A1 SAMHD1 PFAS AAAS PLCH2 ALDH1A3 FABP1 ACAA2 PCK1 RPL26L1 PLEKHA4 RORA PTS HPGD GNPNAT1 MUC7 FDX2 ALDH1A1 DEGS2 CERS4 ALDH7A1 TTR OSBPL9 GNG11 CPNE3 INPPL1 GPAM PAFAH1B3 NT5C ACE CA8 GCLM BDH1 CHST9 SUCLA2 CHST5 IDUA ST3GAL3 HK3 UCN ACSBG2 RPE SHMT1 AKR1C1 USP9X CHST12 EXT1 PNPT1 ELOVL2 MCCC2 LDHB HLCS UGT1A5 ALDH3A2 PSMB5 CHPF2 MAPKAPK2 NT5C3A P3H2 PRPS2 STARD3 INPP5J ABCG2 HAO2 HK2 COX6A1 PTGDS PIGO PPP1R3C PNMT MCCC1 RENBP CDO1 CES2 AGK DGAT2 INPP5E DPP4 NUDT9 PLD2 DOLK B3GAT2 SDC4 PLA2G3 CCDC59 ACAT1 PARP6 CTRC MNAT1 GCAT GUSB B3GALNT1 MTMR10 SLC35D2 FUT1 UST GPT

Column: Table1.xls-Table_S2-Unnamed_14
Genes (158): ENOPH1 SLC23A2 HSD17B3 MARS2 CALM1 PFKFB2 GAA RPEL1 ALDH3B1 CYP8B1 UROS B4GAT1 GPAT3 MGST1 LDHB HMBS MPI AGK NDST1 ACADM AQR PIK3R2 ADH1C NCOA2 GNS IDUA NMRK1 PIGG PLCB3 NANS TAT HAS2 CRABP1 GNAS SLC4A1 ACP2 SLC25A10 CYP27A1 GLO1 AMACR ST8SIA5 LHB PLA2G2D CSGALNACT2 NEU2 AFMID PDSS2 ENO2 GNPNAT1 TBL1X GALT CPA3 FABP3 MRI1 DGKZ G6PC1 CKAP4 UBB HEXA B3GAT2 ADH1B ACACA ADSL ADH1A TIMMDC1 MTM1 PRKD3 NUP50 UCKL1 EBP INPP5B GK3 ATP5MC3 COL9A3 SCP2 SREBF1 UROD ITPA FUT8 POLR2K RPS27A HS3ST1 PYCR1 RBKS ALOX15B ACSL1 CYP46A1 PLA2G2E ADSS1 ACOT2 OSBP NT5C1B ST3GAL5 ST3GAL3 ARSA PIGU DHODH SDHC MTMR3 HADH UBIAD1 ADH4 SCD GFPT1 LUM PI4K2A TPMT FUT2 UBA1 DBT CA14 PLA2G10 ENPP3 SYNJ2 TH GRHPR HADHA AKR1C3 ACACB CSPG5 FH LPIN3 NOS3 UGT1A9 AMN PTGS2 DPEP2 NHLRC1 ALOX12 MTHFR IDO2 GPC3 GFUS PSMA6 METTL2B MUCL1 HK1 CHST7 PARP9 NUP188 MT-CO2 PLCD4 OSBPL3 BHMT2 ECI1 CGA TCN2 GSTZ1 VCAN LDHC ADCY4 PRPS1L1 AKR1D1 PHGDH ADAMTS6 FABP7 SEC11C DDHD2

Column: Table1.xls-Table_S2-Unnamed_15
Genes (151): ECHS1 PIGP FABP5 CYP2S1 AUH PSME2 MGST3 FDX1 PEMT PHKA2 HEXA ALOX15 GPT2 SLC44A1 HCCS SDC1 DHDH UGT2B11 GUSB AAAS PPT1 ADH5 GNS CHST5 HMMR DHFR2 NME6 PIK3CG B3GALT6 ALDOA ALDH3B1 DMGDH ETNK1 ANPEP CALM1 UBE2D2 SQOR ACHE SMAD4 SCLY BMX RPEL1 PLA2G2A ADCY3 UBC NSDHL MAT2B CYP4F11 ALDH7A1 MOGAT1 UST KERA CHST11 NHLRC1 HAO2 LRAT ACSM1 PSMA4 LDHD UPB1 SPHK1 RHCE UBA52 AKR1C3 HACD1 DBT ELOVL5 TLL2 HADHB PGAP1 KDSR GBA3 SLC25A12 PIK3R4 OMD SLCO1B1 SYNJ1 ESYT2 CYB5R3 DPM3 TKFC CTNNB1 SLC16A8 GNA11 CERK NUDT16 ASMT NDUFS7 DDC MDH2 MIGA2 HEXB ARSD MUC13 MTMR1 PTGES3 LEP PEX26 SLCO1B3 SREBF1 NT5C1A RAE1 GATA6 FDFT1 PLA2G3 OCRL G6PC2 ADSL HYI ST8SIA5 HYAL3 HACD3 PDHA1 GLUD1 ARSB PIP4K2B HS3ST3B1 BCO1 OGDH ST6GALNAC5 ACP5 DHODH PANK4 GCNT2 CHST6 NOS3 MT-CO1 SDR16C5 CGB3 BHMT ELOVL7 AKR1C2 UGDH HK1 ACADS TFB1M SQLE NT5E MIF DDAH2 CD320 NOS2 PTGIS AKR1C4 ST3GAL4 FUT7 GPC4 NME3 EXT2 PLA2G10 PARP16

Column: Table1.xls-Table_S2-Unnamed_16
Genes (139): TPH1 MTMR8 HACL1 B3GNT7 GUSB ALDH1A3 ALG13 POLD3 GSTO1 SPTLC2 DDO ORMDL2 ALDH9A1 CYP7A1 ATP5F1A PRKACG NMRK2 RHAG GOT2 GCSH ACAA1 CHAT PCSK1 SMARCD3 SUMF2 DGKE CYP4F22 SCP2 PNP TPR GPC4 PLA2G12A ACSL6 ADH1C LEP RDH10 LMBRD1 SHMT2 GLA SGSH HK3 PAFAH2 ADH7 COL20A1 LUM COQ10B ACOT9 CHP1 IDI2 SACM1L GYG2 HS3ST2 ABCB11 ALDH18A1 ACLY AGXT HS2ST1 PHKG2 FABP1 LPIN3 PIGN INPP5F CMAS CEPT1 SLC37A4 RAPGEF4 B3GALT5 PGK1 JMJD7-PLA2G4B ALDH3B2 B3GNT3 MTHFD1 AKR7A2 STX1A AHCYL1 NUDT10 COQ7 TPMT UBE2G1 MTMR2 SLC17A5 UBA52 NEU1 HADHA LRP1 ALDOC UGT2B11 PNPLA4 PGS1 PLA2G4A NUP160 DIO3 ACAD8 GOT1 GPD1L SGPL1 LTA4H CA9 AGPAT3 HMGCL PSMA7 GSTA3 NCAN OSBPL2 ACACB ALDH7A1 PIGT SUOX MUC20 SIRT3 ATP6AP2 HAGHL ADRA2A PLCD3 PLEKHA8 SLCO2B1 ME3 CYP19A1 CHST13 FASN ALDOB NOS1 NAPRT NAA80 QPRT POLR1D PFKFB1 NME4 CYB5R3 ATP6AP1 NUP188 LDHA UGT2A1 PRKACB NUDT15 CSPG4 KPNB1 HYAL1 ACO2

Column: Table1.xls-Table_S2-Unnamed_17
Genes (131): UBE2Q2 AGL PPOX NAT1 B3GALT5 CSNK2A2 KHK CHSY1 ALDH3A2 HADHA PNPT1 SLC34A2 ACSS1 GFPT1 MMADHC KERA AKR1B10 CSGALNACT2 AWAT2 SLC16A3 IL4I1 CYP11A1 COX8C VAPB ACACB CYP3A43 UGP2 ACOX2 GUSB CSPG5 HEXB ST3GAL3 HS3ST3A1 MED24 LPCAT2 BCAT1 GSTM1 ALDOB SLC25A1 SC5D SDC4 PSMD10 GDPD3 ADH1A UGT2B10 ACOX1 PLIN1 CHST13 DHFR HSD17B4 PLCG1 ENPP1 MBOAT4 PIP5K1B COQ2 NAMPT ALDH9A1 PGAM1 ST8SIA1 SUCLG1 ENTPD1 HS6ST1 MCCC1 PIGY DGKD PEX7 CYP26C1 PLA2G4A NEU3 GSTZ1 MCEE LIPT1 SLC52A3 PLA2G2A MME DIO2 IGFBP1 PLA2G6 RHD CYP1B1 SRR PCOLCE ST3GAL2 PCK1 TBXAS1 GGT7 CDO1 COX7A2L AOC3 POLR2L PCSK1 ADSS1 CYP26A1 DBH HACD1 CSAD PLA2R1 GANC GSR HEXA CYP4A22 PIKFYVE OSBPL9 LPIN1 CRHR2 CA1 VAPA B4GALT1 ADH4 TREH GPX1 FABP2 MORC2 B4GALNT1 RENBP CYSLTR2 INPPL1 ITPR3 NUP93 GOT2 TM7SF2 SLC25A44 NCOA1 RPL26L1 MUC16 TAL1 NDUFV1 PI4KA PIGK PARP8 CYP4F2

Column: Table1.xls-Table_S2-Unnamed_18
Genes (134): NSUN2 SRD5A1 ADH6 CYP7B1 LDHB LPCAT1 H6PD MARCHF8 SMPD4 PLOD3 CROT NME1-NME2 GGPS1 LDLR PLEKHA1 STS GSTA5 FABP6 PIGW ALDH3A2 PSAT1 MPC2 GSTO2 ALAD HADH HS3ST6 GLS APIP PCCB SDC1 CES1 NT5C UGT2B7 AGPAT4 SLC27A2 POLR2K SDHB IDH3A RHCE FOXO1 PCK2 DDC PRKACB CPE IDH3B GFUS FPGT PLD4 ACAN RPL18 GLUL PCYT1A RPS27A PLA2G2E ECHS1 ADH5 GOT2 GGT5 PYGB PLA2G5 CYP4F8 GYG1 PLA2G4E SLC9A1 GALNS OSBPL6 FAAH ACOX3 NAGLU GALT ABO NADK2 SMS PGAM2 FTMT LCT GPC1 IMPA1 MT-CO3 PLA2G4A AMY1A NPL AMT ACY3 PIGY MGLL SGPP1 SLC44A5 INS BTD CALM1 HS3ST3A1 GPX7 PPP2CB VAC14 ACOT1 CYP27A1 UGT2B11 NUDT18 DPYS BCAN CTRB1 ABCA3 GADL1 SLC27A3 STARD3NL HS3ST3B1 CRLS1 ADH7 HSP90AA1 PPM1K ST6GALNAC3 DIO1 MED15 AKR1D1 TPTE FCSK ELOVL6 CES5A GMDS ACP5 XYLB ADH1A MVK COX5B CHST15 ADCY8 FFAR4 B3GAT2 CYP11A1 GYG2 NUDT1 SMPD2 IPPK

Column: Table1.xls-Table_S2-Unnamed_19
Genes (130): XDH HADHB ADH6 PSMD7 DGKH ACYP2 B4GALT5 NMNAT2 RPEL1 CSGALNACT1 COX5B LSS PLD1 SUCLG2 METTL1 PLA2G12B FABP4 AKR1C3 AKR1B1 GALK2 OAT NUDT7 IMPA2 UQCRH MGST2 ST8SIA4 PC AGPAT5 NDST2 UGT2B4 COL1A1 GPI AMY1B HEMK1 FUT4 CHST3 ALAS2 GSTO1 PTGIS UGT2B10 ACSF3 PHKG1 ST3GAL4 METTL2B STAR BAAT PIGL B3GNT7 SFTPC BHMT SPTB PITPNM2 INPP5D RAE1 HEXA CTSA SGMS1 IMPDH1 CYP8B1 MTMR9 PCTP B4GALT3 AK4 CYP39A1 MAT2B SCD5 GOT1 DLAT ADCY9 NANP SDC3 ORMDL1 PDE11A P4HA1 GH1 PLA2G1B ACSM2B KHK DHFR UBC UGT1A9 ABHD5 HAS3 APOE OGDH EP300 CYP17A1 NDC1 HMGCS1 DPP4 FABP2 GAD1 AFMID IMPA1 INPP4B PTGS1 LUM CYP2C9 DPYD EPHX2 NMNAT3 ENOPH1 GSTA4 PLA2G5 ABCA6 CYP4F3 IDUA AMT ST6GALNAC4 G6PC3 BGN PLA2G10 PPP2R1A LRP2 PARP4 CTRB2 GLA FDFT1 SMPD4 ACADSB ADH5 HIBCH MUC6 ALDH9A1 POLA2 FBP2 CYP2A13 NDUFB3 ACOT7 GNB3
